Source: Rummagene, which extracts columns of genes from supplementary tables. Genes are given as human symbols even where the study used another organism, and not in the table's order.

Genes (17): ACTN1, BIRC5, CSF2RA, CSF2RB, FGF2, FGG, IDH3A, IGF1R, IGF2R, INSR, ITGAL, MDH2, NFKB1, NNT, OGDH, PLG, PRG2
Column: 10020_2025_1379_MOESM4_ESM.xlsx-Supplementary_Table_3-Unnamed_2

Paper: PMC12763847
